Paper: PMC10063560
Gene lists read by software from the paper's tables and supplementary files (Rummagene). Names were converted to human gene symbols, whatever the organism studied; row order is not kept.

Column: 41467_2023_37383_MOESM3_ESM.xlsx-Fig_2B-Unnamed_4
Genes (27): CSF3R SPINK2 MLLT3 CLEC11A CD52 ITGA2B LSP1 C1QA KIT ICAM1 HOXA9 FOLR2 CD34 SELL RUNX1 PF4 ITGA5 THBS1 HOPX CD14 FRMD8 CD163 SPN MPO IRF8 GATA1 GATA2

Column: 41467_2023_37383_MOESM3_ESM.xlsx-Fig_2E-Unnamed_1
Genes (22): MPO CD34 LSP1 C1QBP MLLT3 SPINK2 CD52 MYC SELL HOXA9 RUNX1 CSF1R FCGR1A IRF8 SPI1 CD44 SPN CSF3R HOPX LYZ DLK1 CD93

Column: 41467_2023_37383_MOESM3_ESM.xlsx-Fig_2F-Unnamed_1
Genes (22): MLLT3 GATA1 KIT MEIS1 LMO4 DLC1 ZBTB16 CD52 GATA2 IL5RA MITF CPA3 HOXA9 SPINK2 CSF2RB HOPX CD34 SELL TIMP3 FCER1G SPN CNRIP1

Column: 41467_2023_37383_MOESM3_ESM.xlsx-Fig_5C-Unnamed_4
Genes (20): CD68 CD36 HLA-DRB5 LYVE1 HLA-DRA C1QB HLA-DRB1 HLA-DPB1 HLA-DQA1 CD74 AGR2 HLA-DPA1 FOLR2 C1QA AIF1 PTPRC DAB2 HLA-DQB1 CD14 SPP1

Column: 41467_2023_37383_MOESM3_ESM.xlsx-Fig_5F-Unnamed_1
Genes (19): HLA-DPB1 GPNMB HLA-DRA CXCL3 F13A1 CD5L HLA-DPA1 CXCL2 DNASE1L3 FGL2 CX3CR1 CKB CFP HLA-DRB1 TMEM119 SCN9A LYVE1 CD74 CH25H

Column: 41467_2023_37383_MOESM3_ESM.xlsx-Fig_S4A-Unnamed_2
Genes (226): CD34 RPL14 RPL32 LMO4 HNRNPA1 APOBEC3B CLU SELP VSIG4 ATP5MJ SLC18A2 CALD1 TRPC6 PSME1 MEIS2 TRERF1 CLEC11A C2 LSP1 SPTBN1 CYTL1 LYVE1 RPS6 MGST1 RPS3A RPL35 BAALC TUBA4A MZB1 DMTN SELL EPX IL5RA SPP1 C1QTNF4 GJA4 C1QB SLC7A8 CD200 MLLT3 IGFBP4 RPS5 RPLP0 CTSG CTSL ANP32B NRP2 AZU1 TOR3A ADAP2 EPB41L3 LTBP1 KCTD12 ERLIN1 DEF8 ARHGDIB GP9 CD74 RPL15 MPO LGMN LY6G6F-LY6G6D LILRB5 RPS7 LRRC32 RPS16 RAD54L RPL6 RPS3 KCNE5 RPS27A GALNT11 PF4 CD36 KALRN HPSE CLEC1B SEPTIN5 CD9 PTGER3 CDKN2D SLC37A2 RPL13A RPS13 RAB3IL1 SCN9A MYLK METRNL CMTM5 LY96 RPL30 FOLR2 H1-3 UPP1 MAFB RPLP1 TMT1B RPL13 SIGLEC1 RNASE1 ADCY6 CTNNBL1 HNMT NRP1 ITGA4 NEXN ADA NTRK1 RNASE3 CPA3 LY6G6F CD14 ITM2B FAM20A ITGA2B SMIM24 MS4A4A TUBB1 CNRIP1 PAM MDK RGS6 PLAC8 ITGA6 DLK1 GP1BA HOPX CD44 SASH3 TIMP3 GUCY1A1 FBL NRIP1 SPX GNG11 ZBTB16 RCSD1 ANKH CSF3R LHFPL6 PMP22 RAB27B RPS15 CSF2RB CALCRL GPR34 RPS8 TGFB1I1 STXBP5 SORL1 MPIG6B PLA2G7 RAB7B CD164 SPINK2 ACY3 CMKLR1 CACNB3 ITGB3 MAF RPL7A CD226 NPL COLEC12 FPR1 NPR3 EEF1A1 MYL4 LIMD2 TREM2 IRAG2 LGALSL C1QC MED12L DERL3 GATA1 RPS14 SLC45A3 NOG RASSF4 DAB2 JUP CD163 IL33R FLT3 TESPA1 PPBP ARMC8 NAP1L1 MRC1 RBPMS2 CALR CAMK1 GATA2 GBP4 AMHR2 NPM3 TSPOAP1 SMIM1 HDC PRSS57 RPS12 GUCY1B1 SERP2 AFAP1 RPS4X HLA-DRA SLC15A3 ALDH2 RPS17 FRMD8 ZC3H12A RNASE2 DEPTOR RPLP2 CD52 SLCO2B1 BANK1 KCNH2 RPS19 SYNGR1 C1QA RPL11 GPNMB DNM3 ATP5MK

Column: 41467_2023_37383_MOESM3_ESM.xlsx-Fig_S4B-Unnamed_4
Genes (23): CD74 SELL IL5RA CD52 CSF3R CSF2RB CD226 CLEC1B SORL1 NRP2 SIGLEC1 GP1BA CD200 IL33R ITGB3 FOLR2 ANKH SCN9A DLK1 AMHR2 NTRK1 CD34 LRRC32

Column: 41467_2023_37383_MOESM3_ESM.xlsx-Fig_S4C-Unnamed_4
Genes (15): SATB1 TRERF1 GATA1 HOPX HOXA9 MAF ZFP36L1 MEIS2 PLEK BHLHE41 ZBTB16 KLF2 GATA2 ZNF17 MAFB

Column: 41467_2023_37383_MOESM3_ESM.xlsx-Fig_S4D-Unnamed_4
Genes (23): RNASE3 SORL1 C2 CPA3 MZB1 CLU C1QTNF4 PPBP SPX IL33R TIMP3 PF4 PRSS57 MDK C1QA CD44 C1QC CLEC11A SPINK2 CYTL1 C1QB LTBP1 FAM20A

Column: 41467_2023_37383_MOESM3_ESM.xlsx-Fig_S4G-Unnamed_4
Genes (26): E2F1 GATA3 ERG ID1 RUNX2 POLR3A MYB MAX ETV6 KLF1 XBP1 PBX1 MYC RUNX3 HOXB7 GATA1 MAF IRF8 RUNX1 CEBPB BCLAF1 SPI1 GATA2 BCL11A ELK3 HOXB2

Column: 41467_2023_37383_MOESM3_ESM.xlsx-Fig_S8A-Unnamed_4
Genes (8): MPL IL6ST KIT IL6R CSF1R CSF2RB IL3RA EPOR
